Source: Rummagene, which extracts columns of genes from supplementary tables. Genes are given as human symbols even where the study used another organism, and not in the table's order.

Genes (289): ABCC6, ACACB, ACKR2, ACTRT3, ADAMTS1, ADAMTS10, ADISSP, AFF3, AGFG1, AGK, AGO3, AKR1C2, AMIGO3, AMMECR1, AP3M1, APLP2, ARHGEF38, ATG4A, ATG9B, ATP1A1, B4GALT7, BAD, BCL2L2-PABPN1, BIN2, BMF, BTD, C5, C6orf120, C8orf82, CACNB2, CAMKK2, CD53, CDIP1, CDK5R2, CEP41, CERS1, CERS3, CHCHD5, CIITA, CIROZ, CLCN5, CMTM7, CNPY1, COL23A1, CPTP, CSF1, CTRC, CTU2, CYB561, DDR1, DLX1, DNAH11, DNAJC22, DOCK3, ECE1, EFCAB6, EFNA2, EIF1, EIF4B, ELF5, EMB, ENPP3, ETS1, EVA1A, EYA1, FAAP100, FAIM2, FAM222B, FAXDC2, FOXE1, FOXP4, FRAT1, FUOM, FXN, FXYD5, GALNT17, GAPDHS, GBGT1, GGACT, GGT6, GINS4, GIT1, GJD3, GLIS1, GLYCTK, GPR157, GPR17, GPR6, GREM2, GRIK4, GRM1, H2BC5, H4C16, HAND2, HES2, HFM1, HIP1, HMG20B, HMGB1, HOXA10, HP, HPCAL4, HPR, HSPBAP1, ID3, IER5, IGDCC3, IGSF3, IL17RE, IL25, ISG15, ISOC2, KANSL1, KCNA6, KCNE4, KCNMA1, KLF14, KLHDC4, KLHL36, KRTAP5-10, KRTAP5-11, LRIG1, LRPAP1, LRRC27, MAP2K7, MAP3K21, MAPRE3, MCF2L2, MED13L, MFAP1, MKNK2, MLC1, MLLT1, MOB3A, MPHOSPH8, MPRIP, MTMR3, MTMR9, MYO10, MYO15A, MYZAP, NCOA4, NCS1, NDOR1, NDRG1, NEK10, NELFB, NFAM1, NID1, NKIRAS2, NRN1, NRXN2, NTRK1, NUDT16L1, NYX, OLFM2, OLIG1, OTUD7B, P2RX5, P4HB, PABPN1, PCDH1, PCDH17, PCID2, PCYT2, PDPR, PEDS1, PEDS1-UBE2V1, PHLDB3, PIGS, PINK1, PITPNA, PLET1, PLXNB3, POTEI, PPM1E, PPP1R17, PPP2R5E, PRDM7, PRIMA1, PRR23A, PRR23C, PRRX2, PRX, QSOX2, RAB15, RANBP10, RAPGEF6, RASA4B, RIMS1, RIPPLY1, RNF207, RNF5, RPL18, RPS19BP1, RPS6KA1, RRAGC, RUFY1, S1PR3, SACK1F, SAG, SAPCD2, SCAMP4, SCMH1, SCN5A, SCRT2, SDF4, SH3BGRL2, SHISAL1, SLC1A4, SLC25A34, SLC25A45, SLC26A4, SLC32A1, SLC39A7, SLC6A1, SLIT3, SNRPA, SNX18, SNX21, SP8, SP9, SPEM2, SPRY4, SPSB1, ST3GAL3, STAMBPL1, STIM1, STON1, STRA6, SUN1, SYNC, SYNDIG1, TACSTD2, TBC1D22A, TBCE, TBPL2, TBX15, TBX2, TEF, TFEB, THBS2, THNSL2, TIRAP, TMCO4, TMEM178B, TMEM254, TMEM88, TMEM92, TMIE, TMTC2, TNIP2, TNPO2, TNRC6B, TRAPPC11, TRAPPC3, TRIM62, TSPAN14, TTLL11, TTLL9, TXNDC2, UBE2V1, UBR7, UQCRFS1, USP14, UTP15, VEGFB, VGF, VXN, WDR1, WDR5, WDR5B, XPNPEP2, XYLT1, YAP1, ZBED2, ZBTB38, ZBTB39, ZDHHC18, ZFP41, ZNF341, ZNF534, ZNF584, ZNF653, ZNF821, ZNF83, ZNF837, ZSWIM6, ZSWIM9
Column: 12672_2025_Article_2872.nxml-Table_1-Target_mRNA

Genes (294): ACSS2, ACTRT2, ADGRE2, ADNP, AGO1, AIDA, ANKFY1, ANKRD40, AP5M1, ARHGEF17, ARL6IP1, ARPP19, ASIC1, ATOSB, ATPAF1, BCAS3, BICDL1, BKGD, BNIP5, BORCS5, BORCS7, BRD3, C11orf52, C1orf226, CA3, CACNG2, CAMSAP1, CAPN6, CASK, CBX8, CCDC88A, CCNL1, CDKN2AIP, CELSR1, CELSR2, CENPM, CENPO, CHD9, CHP2, CHST7, CHTF8, CNDP2, CNIH4, CNOT2, COL1A1, COX6B1, CPT1A, CREB1, CSGALNACT2, CTIF, CTNNBIP1, CTNS, CYB5R1, CYP26B1, DBNL, DCAF4L2, DDI2, DERL2, DNAAF9, DNAJB14, DNAJC18, DNAJC4, DOK4, DRGX, DUSP16, DYNC1I1, DYNLL2, EBF4, ECHDC2, EDARADD, EEF1AKMT3, EFHC1, EIF4EBP1, EN2, EOLA1, EPB41L1, ERMP1, ESCO1, ESRP1, ESRRA, ETV6, FAM199X, FAXDC2, FDX2, FECH, FGD1, FKBP15, FMNL3, FOXN3, FOXO4, FOXS1, FUBP1, GATA6, GBA1, GBX2, GLI4, GMPPB, GOSR1, GPRC5A, GRAMD1B, GRIN2A, GRIN2B, GRM4, GSG1L, H2AX, H4C13, H4C4, HAP1, HDAC2, HDIP1, HECTD3, HEYL, HIC1, HIF1AN, HM13, HOXA13, HPCAL4, IFT56, IRAK1BP1, ITGA5, ITGA9, ITIH6, JADE2, KAT6B, KIAA1549, KIAA1614, KIF2A, KLHL42, KLLN, LAMA4, LEPROTL1, LGR4, LHFPL2, LIMD1, LMOD1, LNX2, LPP, LRRC75A, LSM14B, LYVE1, MAN1C1, MAP3K9, MBNL3, MECP2, MFSD2A, MIB1, MICALL1, MMADHC, MMP16, MN1, MPI, MPV17, MRTO4, MTCL2, MXI1, MYH9, NEBL, NF2, NHSL2, NIT1, NKIRAS2, NKPD1, NOL4L, NPFFR1, NR3C1, NRBF2, NRG2, NRIP1, NUFIP2, NXPH3, PADI2, PARP16, PCNX4, PCSK1, PEF1, PGM2, PIGA, PIM1, PIM3, PITPNC1, PLA2G12A, PLEKHA6, PLEKHG3, PODNL1, POLR3H, PPIP5K1, PPP2R5D, PRDM16, PSME3, PTEN, PTPN9, PTPRF, PTPRU, QTMAN, RAB3C, RAB6A, RAB6C, RAD23B, RANBP10, RAP1GAP2, RAPGEF2, RASAL2, RBM8A, RBP2, RER1, RFC5, RGL2, RGP1, RNF152, RPP14, RPS3, RPS9, RRP8, RS1, RSBN1L, RTL6, RWDD2B, RYBP, SCN2B, SDK2, SF1, SHISA5, SHISA6, SHKBP1, SIX1, SLC27A4, SLC2A1, SLC30A8, SLC45A4, SLC47A1, SLC6A20, SLC7A6, SLC8A1, SLITRK3, SMC1A, SNAPC5, SNRK, SNX21, SORL1, SOX11, SPECC1L, SRCAP, SRSF9, STARD10, STRN, STT3A, SUFU, SUSD6, TAF3, TAF6L, TCF7L2, TESK2, TGFB2, TMEM132B, TMEM134, TMEM229A, TMEM248, TMEM255A, TMEM64, TNFAIP8, TOM1, TOX4, TP73, TRAPPC6B, TRDMT1, TRIM11, TRIM13, TRIM71, TRIR, TSC1, TTL, UBFD1, ULK2, URB1, USP37, USP8, VAMP2, WASF2, WDR76, WDTC1, WIPF2, WNK1, WNK2, XKR7, YAE1, YWHAZ, ZC3H12B, ZNF280B, ZNF317, ZNF423, ZNF426, ZNF436, ZNF618, ZNF697
Column: 12672_2025_Article_2872.nxml-Table_1-Target_mRNA_1

Genes (298): ABCC11, ABCC12, ABHD17A, ADARB2, ADH6, ADRA1D, AFG2A, AGBL4, AK2, AKR7A2, AKT1, AMZ1, ANGPT4, ANKMY1, ANKRD9, ANO6, AP4S1, ARAP1, ARFRP1, ARID1B, ARNT2, ARPC5L, ARSK, ASXL3, ATG2A, ATP12A, ATP8A2, ATXN3, BAK1, BCR, BMP8A, BMPR2, BTBD19, C11orf87, C17orf107, C1orf198, C1orf21, CA11, CADM1, CADM3, CASP9, CASTOR2, CBARP, CBL, CCDC127, CCDC3, CCNF, CD72, CDCP1, CDH6, CDX2, CEBPD, CEP63, CEP72, CITED2, CLCN7, CLYBL, CNTN4, CNTROB, COL12A1, COX19, CPD, CTBP1, CTC1, CTDSP2, CTIF, DENND11, DGKZ, DHX33, DMD, DNAJB4, DNAJC6, DNASE1L1, DRAXIN, DST, DUSP2, DUSP22, DUSP28, DYRK2, EHBP1L1, ELAPOR1, ELFN2, ETFBKMT, FAM174B, FAM217B, FAM90A26, FANCA, FBXO31, FGFR3, FLNB, FNBP1, FOXK1, G3BP1, GALNT6, GAN, GGPS1, GIGYF2, GLG1, GLI2, GNB1L, GOLT1B, GPR173, GPR180, GTF2B, H3C2, HAUS3, HECW1, HECW2, HMGCR, HMX1, HNRNPA2B1, HOATZ, HOXA3, HOXB2, HOXB4, HPCA, IFFO2, IKZF5, IMPG2, INF2, INPPL1, INTU, ITGA6, KANSL3, KBTBD11, KCNV1, KIF13B, KLF12, KMT2A, LHFPL4, LIN54, LMF1, LMO4, LRCH4, LRRC14, LRRC28, LRRC75A, LSG1, LSM5, LURAP1, MAFK, MAPDA, MAPK1, MBD5, MBNL1, MCC, MDM4, METTL16, METTL21A, MGMT, MIDEAS, MLEC, MN1, MRPL23, MRPS11, MRPS21, MSI1, MSX2, MTA3, MTHFD1, MTUS2, MYADML2, MYO9A, NDST1, NKX2-4, NOSIP, OARD1, OTUB2, OTUD3, OTUD6A, PABIR1, PAGR1, PHF14, PIGL, PLA2G4F, PLCE1, PLXNB2, PMPCA, PNRC1, POMGNT1, POU3F3, PPARGC1B, PPIL4, PPP1R3B, PRKCA, PRLR, PROB1, PRR29, PTAFR, RAD54L2, RALGPS1, RAPGEF1, RASA4, RBM7, RIMS4, RNF20, RNF40, RNF43, RPAP2, RPF2, RRM2, RXRA, S1PR2, SACK1C, SBF1, SCAMP1, SDAD1, SEC14L1, SELPLG, SEMA4F, SEMA5A, SEPTIN11, SERPINH1, SF3B5, SGCD, SH2D4A, SH3BP2, SH3BP4, SH3RF1, SH3RF2, SLAIN2, SLC25A15, SLC30A10, SLCO1B3, SLFN12, SMG6, SMURF1, SNX19, SNX29, SOX14, SP1, SPATS2L, SPN, SPRYD3, SPTB, SPTBN4, STUM, STX6, SUMO2, SYNM, SZT2, TACO1, TBC1D28, TBC1D5, TBX5, TCEA3, TGFB1I1, THSD4, TIFA, TIFAB, TLE3, TMED5, TMEM201, TNFRSF13C, TOR1AIP2, TOR4A, TPGS1, TPH2, TRAF1, TRAM2, TRIM24, TRIM9, TSC22D2, TTLL12, TTLL4, TTYH3, TXNDC17, UBE2D4, UBE2J2, UCK2, USP6NL, USPL1, VASN, VCAN, VIPR2, WASF2, WDR7, WNT8B, WNT9B, ZBED1, ZBTB10, ZMIZ1, ZNF177, ZNF276, ZNF333, ZNF468, ZNF517, ZNF555, ZNF585A, ZNF605, ZNF609, ZNF618, ZNF660, ZNF703, ZNF710, ZNF791, ZNF860, ZNHIT1
Column: 12672_2025_Article_2872.nxml-Table_1-Target_mRNA_2

Paper: PMC12185849
